Paper: PMC10119310 (part 4 of 5)
Gene lists read by software from the paper's tables and supplementary files (Rummagene). Names were converted to human gene symbols, whatever the organism studied; row order is not kept.

Column: 41598_2023_33059_MOESM4_ESM.xlsx-KEGG-geneset-TLR2
Caption: contained the information of 186 KEGG pathways and the corresponding gene sets (Supplementary Table **S1**)  Supplementary Table S1
Genes (36): PLCB2 MT-ND5 ACTA2 CLDN4 OR4K14 AQR ESAM GIT1 AR SEMA3A KIR2DS4 NME7 SOS1 PIK3CA H3C8 USP8 CXCR6 MAPK8 MAPK8IP3 GABRG3 PLD1 GRIN1 RAC2 PLCB4 NDUFA7 FZD10 GNAI3 UBE2J1 LAMA1 PIK3R1 SRC PRKCZ ACTG1 ADCY8 CDKN1A AP1S2

Column: 41598_2023_33059_MOESM4_ESM.xlsx-KEGG-geneset-IRF5
Caption: contained the information of 186 KEGG pathways and the corresponding gene sets (Supplementary Table **S1**)  Supplementary Table S1
Genes (36): CREB3L2 MAP3K6 CDKN2D PSD4 GRM5 CRK ADCY9 MSN PRPF4 GABRP DVL2 AK3 ANAPC11 NDUFA8 IL10RB AP1M1 UNC5C PIK3CB TSC1 FSHB PRDM4 NDUFA7 RAB13 CLDN3 HLA-DMB PIK3R2 DNAI2 CD48 OR1L6 RELT BCR ITGA9 RAMP2 H3C11 PPP2R1B GRIN2A

Column: 41598_2023_33059_MOESM4_ESM.xlsx-KEGG-geneset-PIK3CG
Caption: contained the information of 186 KEGG pathways and the corresponding gene sets (Supplementary Table **S1**)  Supplementary Table S1
Genes (34): GRIN2B HRAS ELOB GRB2 GABRR1 NDUFA8 H3C6 ITPR1 PIK3CD OR4L1 MAPKAPK2 POLR1H PAX8 ANAPC13 UQCR11 ADCY6 ACTB LEP LHB WWP1 ARPC1A ADCY8 LAPTM4B FZD5 CXCL12 NRP1 LSM3 RAC3 CCNA1 CASP3 CHAD HLA-DMA EPOR KIR2DS3

Column: 41598_2023_33059_MOESM4_ESM.xlsx-KEGG-geneset-IL6
Caption: contained the information of 186 KEGG pathways and the corresponding gene sets (Supplementary Table **S1**)  Supplementary Table S1
Genes (34): H3C3 RYR1 GABRB3 UQCR11 SF3B4 IL11 CTNNA2 NAPSA MAPK3 OR2M3 PAK4 GSK3B FZD3 IFNGR2 IL19 CDKN2B AK7 CCR10 MAP3K12 ADORA2B ROCK2 MOS IFT57 SAE1 HTRA2 PPP1CC CASP9 HLA-C PLA2G2C BCL10 COX6B1 BAIAP2 TCF7L1 HLA-A

Column: 41598_2023_33059_MOESM4_ESM.xlsx-KEGG-geneset-PIK3R1
Caption: contained the information of 186 KEGG pathways and the corresponding gene sets (Supplementary Table **S1**)  Supplementary Table S1
Genes (33): PKMYT1 UBA2 MITF ITGA4 PPP1CA CREB3L4 FGFR3 HEXB GNB1 RAC1 PARD6G CDKN2C ADCY7 NDUFA6 OR2T12 LTA IL3RA ITPR2 IL4 ATF4 PPIH DKK1 CXCR4 PLCB1 PSEN1 CACNA1D RAP1A LAT IQGAP2 H4C1 F11R ADORA1 MAX

Column: 41598_2023_33059_MOESM4_ESM.xlsx-KEGG-geneset-IRF7
Caption: contained the information of 186 KEGG pathways and the corresponding gene sets (Supplementary Table **S1**)  Supplementary Table S1
Genes (32): TJAP1 PPP1CB GABRB2 NDUFV3 MAPK1 CDK2 FZD2 PDCD1 PPID CALML6 IL10 OR14C36 KIR2DL4 CRKL ADCY5 FYN ITGA3 FGFR1 ADCY9 PIK3R3 CXXC4 BID HLA-B ARAF AP3S1 IL17A FZR1 NTF4 NCKAP1 RHOBTB2 IL3 CASP8

Column: 41598_2023_33059_MOESM4_ESM.xlsx-KEGG-geneset-PIK3R2
Caption: contained the information of 186 KEGG pathways and the corresponding gene sets (Supplementary Table **S1**)  Supplementary Table S1
Genes (33): SPTAN1 ATP5F1C SLU7 ULBP1 CDC26 RASA1 MT-ND4 GMPS RARB SUMF1 ITGA2B ATP6V1E2 OR11H6 IL18 H3C2 VAV3 CALML6 RAP1B SDHD ADORA2A EP300 IL5 SMC3 DVL1 IRAK2 CCL4L2 MAPK3 SEMA5B CUL5 CLDN19 PRKCI CYP4A22 PLCD1

Column: 41598_2023_33059_MOESM4_ESM.xlsx-KEGG-geneset-Unnamed_104
Caption: contained the information of 186 KEGG pathways and the corresponding gene sets (Supplementary Table **S1**)  Supplementary Table S1
Genes (32): FOSL1 ITGA7 SDHB PPP3CB IL2RG ABI2 CLDN14 MT-ND4L KEAP1 ANAPC13 PTPRF MCOLN1 PKLR MT-ND4 PRKCB FGF9 FOS NTF3 CXCR2 XCR1 PPP2R2A BUD31 KIR2DS1 GRIN2C TNFRSF9 HRAS OR2T34 ADCY10 NPR2 GABRB1 SSB FGF14

Column: 41598_2023_33059_MOESM4_ESM.xlsx-KEGG-geneset-Unnamed_105
Caption: contained the information of 186 KEGG pathways and the corresponding gene sets (Supplementary Table **S1**)  Supplementary Table S1
Genes (31): AP1S1 MT-ND4L PIK3CA PPP3CA POLR3K PTK2B PIK3CG SYVN1 FPR3 CTNNB1 OR2T10 OSM CLDN15 IRAK1 SDHC RARA CUL1 IL2RB PHF5A ADCY7 ULBP2 SEMA3B AVPR1A RPS6KA2 PCNA F2 SH3GL3 ITGA5 GRIN2D H3C10 INSR

Column: 41598_2023_33059_MOESM4_ESM.xlsx-KEGG-geneset-Unnamed_106
Caption: contained the information of 186 KEGG pathways and the corresponding gene sets (Supplementary Table **S1**)  Supplementary Table S1
Genes (30): KIR2DL2 H3C15 GDF5 COL5A1 OR2T8 RPS6KA3 FGF8 TTK POLR1B CLDN9 CBLB MT-ND2 WNT10A PPP2R5A FPR2 SOS1 AVPR1B RAP1A SRSF10 CXCR1 CDC42 HEXA PRKN GSK3B PPP2R2B VAV3 CD226 F2R TFAM PRKCA

Column: 41598_2023_33059_MOESM4_ESM.xlsx-KEGG-geneset-Unnamed_107
Caption: contained the information of 186 KEGG pathways and the corresponding gene sets (Supplementary Table **S1**)  Supplementary Table S1
Genes (32): CD99 FPR1 NPC1 SRSF6 ROCK2 CCNE2 TSG101 OR2T3 MSN KIR2DL3 ARHGEF6 OSM COL4A6 PIK3R1 SKP2 SEMA3E RRAS FGF17 FGF7 COX6B2 MT-ND2 PNP PKMYT1 RPS6 IL15RA WNT4 HAP1 H3C12 PIK3R3 PLCB3 PLCB2 CACNA1C

Column: 41598_2023_33059_MOESM4_ESM.xlsx-KEGG-geneset-Unnamed_108
Caption: contained the information of 186 KEGG pathways and the corresponding gene sets (Supplementary Table **S1**)  Supplementary Table S1
Genes (32): FGF6 DPYSL2 RRM2B PDGFRB H2BW2 PIAS2 SMAD3 PIK3CB NOS1 PIK3R2 IL15 COX6B2 CLDN11 RAP1B SLC17A5 CLDN22 PPP1R3D ITGA9 MT-ND3 ADORA2B TNFRSF10A HLA-A NPR1 SNRPA OR2W3 CBL CDK2 PLCB4 SOS2 COX7B CCNB2 FGF16

Column: 41598_2023_33059_MOESM4_ESM.xlsx-KEGG-geneset-Unnamed_109
Caption: contained the information of 186 KEGG pathways and the corresponding gene sets (Supplementary Table **S1**)  Supplementary Table S1
Genes (31): CDC26 RBM8A LIMK2 IRAK3 PDE1A ERBB4 COX4I2 CNTNAP2 COX7A1 CUL7 COL2A1 PPA1 IFNG OR6V1 IL15RA PPP2R5E MAPK1 CXCL13 ITGAL TNNC2 ADRA1D FGF10 PPP2CB TCF7 CACNA1F FGF5 PIK3CD SCARB2 ADCY8 HTR4 H2AB1

Column: 41598_2023_33059_MOESM4_ESM.xlsx-KEGG-geneset-Unnamed_110
Caption: contained the information of 186 KEGG pathways and the corresponding gene sets (Supplementary Table **S1**)  Supplementary Table S1
Genes (31): GRB2 IFNGR1 E2F5 CUL1 SMAD4 SRSF7 NCF1 HRAS HTR5A MPZ MTOR OR6Q1 IFNGR2 CACNA1S MT-ND3 LIMK1 TP53 HYAL1 COX7A2 ADRA1B PPP2CA CXCL10 MT-ND1 POLR2J2 COL3A1 MAD2L2 LTB HSPA1L ITGAM RYR2 H3-5

Column: 41598_2023_33059_MOESM4_ESM.xlsx-KEGG-geneset-Unnamed_111
Caption: contained the information of 186 KEGG pathways and the corresponding gene sets (Supplementary Table **S1**)  Supplementary Table S1
Genes (31): COX4I2 RYR3 PPP2R5D ITGAD HTR6 FGF3 COL4A1 HSPA1B ADRA1A CLN5 COX6C FBXW7 CTNNA3 FGF11 SNCA COX7B2 MPZL1 CDK4 IL15 MAPK8 RAC1 H2AC20 PPP2R1A TNFRSF10D PLCB1 HPRT1 OR9I1 PIK3CA ABLIM1 TNFRSF25 SNRPA1

Column: 41598_2023_33059_MOESM4_ESM.xlsx-KEGG-geneset-Unnamed_112
Caption: contained the information of 186 KEGG pathways and the corresponding gene sets (Supplementary Table **S1**)  Supplementary Table S1
Genes (30): CASP3 OR13C2 FGF12 ITGAE ERBB3 HNRNPM CTSA MT-ND1 ADCY9 CUL2 NOX3 HTR7 PARVB GART PPP2R5C PCK2 NDUFB10 KCNMB4 GRM1 ROCK2 PTPRC FGF4 POLR2J2 PIK3CB LTBR WEE1 IFNG CLDN7 SYK TCF7L2

Column: 41598_2023_33059_MOESM4_ESM.xlsx-KEGG-geneset-Unnamed_113
Caption: contained the information of 186 KEGG pathways and the corresponding gene sets (Supplementary Table **S1**)  Supplementary Table S1
Genes (31): TPP1 HTR2A PLA2G2C E2F4 SEMA7A KITLG HSPA2 PAPSS1 ADCY6 FGF13 PIK3CD TNFRSF1A PPP2R5B RAPGEF4 COL4A2 PAK4 ATP5MG OR1G1 IFNB1 NECTIN3 H2AB2 SNRPB PPID CUL3 MYL12B SMAD2 PCK1 IFNGR1 ATP5F1B NDUFS8 IL22RA1

Column: 41598_2023_33059_MOESM4_ESM.xlsx-KEGG-geneset-Unnamed_114
Caption: contained the information of 186 KEGG pathways and the corresponding gene sets (Supplementary Table **S1**)  Supplementary Table S1
Genes (30): PHKG1 H2AJ IFNB1 GRIN1 FGF1 GALR3 ARHGEF1 CYBA RAB11FIP4 TRA2B ITGA4 GAB1 UBE3B EPHA1 GSK3B BRAF OR3A3 PAPSS2 CHUK WNT1 CLTA ATP6V0E1 CD40LG E2F3 PLA2G1B NDUFC1 ITGA8 MICB UQCRB PPP2R1B

Column: 41598_2023_33059_MOESM4_ESM.xlsx-KEGG-geneset-Unnamed_115
Caption: contained the information of 186 KEGG pathways and the corresponding gene sets (Supplementary Table **S1**)  Supplementary Table S1
Genes (31): RAF1 ARAF ITGA3 SNRPD3 COX6A2 FASLG NCAM2 CUL4A MYLK3 SOD1 TP53 PHKG2 NDUFA11 HTR1F MAPK8 IFNAR1 OR1Q1 NT5M PIK3CG NTN4 CBLB SNRPB2 NDUFC2 MRAS CALML6 COL4A4 PTCH2 SH3GL1 CD40 CLTB RPS6KA1

Column: 41598_2023_33059_MOESM4_ESM.xlsx-KEGG-geneset-Unnamed_116
Caption: contained the information of 186 KEGG pathways and the corresponding gene sets (Supplementary Table **S1**)  Supplementary Table S1
Genes (28): EPS15 IFNAR2 CALML6 CLDN4 E2F2 NCAM1 CBL NDUFS1 FGF2 HTR2C PRKCB MAPK3 EPHA5 PUF60 NDUFB10 SHC2 MAPKAPK3 CUL4B ITGA2B VAV3 VAV1 CLN3 PRKCG TNFRSF10B EP300 ADCY4 GRIN2B OR13A1

Column: 41598_2023_33059_MOESM4_ESM.xlsx-KEGG-geneset-Unnamed_117
Caption: contained the information of 186 KEGG pathways and the corresponding gene sets (Supplementary Table **S1**)  Supplementary Table S1
Genes (29): IMPDH1 COX6B1 IKBKG ATF4 FGF21 EXOC4 ANAPC2 ORC1 NDUFV2 EIF4E1B DNM1L CD58 WNT7A APC2 CLTC IL21 CYBB GUCY2D PDE1A EPHA7 PDPK1 GHR NDUFS8 ADCY7 OPRL1 IFNAR1 IFNG COX6A1 SRSF5

Column: 41598_2023_33059_MOESM4_ESM.xlsx-KEGG-geneset-Unnamed_118
Caption: contained the information of 186 KEGG pathways and the corresponding gene sets (Supplementary Table **S1**)  Supplementary Table S1
Genes (29): ITGB3 ACP2 TNFRSF10C IL20RB SOD2 CLDN3 FANCL CXCL1 GSK3B FBP2 GIPR SNRNP70 IMPDH2 IRS1 EPHA3 ORC2 PIK3R1 ERBB4 UQCRH H2BC13 NEGR1 IL18RAP ITGA7 HSPA1A NDUFB6 BAD NDUFC1 HRAS OR5H6

Column: 41598_2023_33059_MOESM4_ESM.xlsx-KEGG-geneset-Unnamed_119
Caption: contained the information of 186 KEGG pathways and the corresponding gene sets (Supplementary Table **S1**)  Supplementary Table S1
Genes (28): SHC1 TFRC CACNG2 OR6F1 GAA IFNAR2 NDUFC2 RAB3B HTR2B POLR3H NDUFS4 CLDN11 ZNF274 MAPK9 IL2RA CXCL9 EPHA2 PIK3R2 CACNA1A ANAPC4 LIPE CCNE2 PCBP1 UQCRFS1 ITGA5 WNT7B ATP5F1C ITGB4

Column: 41598_2023_33059_MOESM4_ESM.xlsx-KEGG-geneset-Unnamed_120
Caption: contained the information of 186 KEGG pathways and the corresponding gene sets (Supplementary Table **S1**)  Supplementary Table S1
Genes (26): OR2M5 IL22RA1 SH3GL2 PSEN1 EPHA4 ACP5 SMURF2 H2BC9 OPRM1 MAPK10 MYH14 UQCRC2 POLR2J3 NDUFB7 PLCB3 CDK6 ACTB VASP FGF23 MKNK2 PPIL1 NTRK2 NDUFS1 IL17RA GRIN1 MICA

Column: 41598_2023_33059_MOESM4_ESM.xlsx-KEGG-geneset-Unnamed_121
Caption: contained the information of 186 KEGG pathways and the corresponding gene sets (Supplementary Table **S1**)  Supplementary Table S1
Genes (28): PIK3CG ORC4 CDC23 PIK3R3 WNT8A SDC3 IL20RA CACNG3 ITGB5 BAX NDUFV2 NAGA NDUFV1 PDGFRB GALR2 WNT3A EIF4E2 TJP1 SEMA4G H2BC17 PLCB4 OR8D2 POLR1A SMAP1 GH1 SF3B6 GRIN2A UQCRC1

Column: 41598_2023_33059_MOESM4_ESM.xlsx-KEGG-geneset-Unnamed_122
Caption: contained the information of 186 KEGG pathways and the corresponding gene sets (Supplementary Table **S1**)  Supplementary Table S1
Genes (27): CBLB RAB11FIP2 WNT8B SRC MKNK2 NDUFB6 NDUFB8 OPRD1 SHC4 NCR3 ARAF POLR3B MAP2K2 IL2 PPP3CB CCNB2 OR4C16 ADCY5 CLDN7 SRSF4 PIP4K2B LIF ERBB2 MAPK1 IRS4 NAGLU COX7B2

Column: 41598_2023_33059_MOESM4_ESM.xlsx-KEGG-geneset-Unnamed_123
Caption: contained the information of 186 KEGG pathways and the corresponding gene sets (Supplementary Table **S1**)  Supplementary Table S1
Genes (27): OPRK1 WNT2 CLDN4 OR4C11 CASP3 GUCY1B1 ERBB3 SRSF3 WASF2 NTRK1 NDUFS6 NDUFB3 FGF18 NDUFS4 CXCR5 CDK7 FGFR2 TRIP10 GH2 ITGB6 CBL MECOM CD244 PTEN H2BC14 IL6R FES

Column: 41598_2023_33059_MOESM4_ESM.xlsx-KEGG-geneset-Unnamed_124
Caption: contained the information of 186 KEGG pathways and the corresponding gene sets (Supplementary Table **S1**)  Supplementary Table S1
Genes (26): NOS2 LIFR GUCA1C BRAF PTPRM DOCK1 H2BC15 NDUFB7 SNRPD1 GABRA5 PKLR WNT3 NDUFB9 REST CHRNA7 MYH7B PPP1R3B PIK3R1 STK4 PPP3CA MAD2L2 PIK3R3 PPP3CB CCL27 NDUFB1 KDR

Column: 41598_2023_33059_MOESM4_ESM.xlsx-KEGG-geneset-Unnamed_125
Caption: contained the information of 186 KEGG pathways and the corresponding gene sets (Supplementary Table **S1**)  Supplementary Table S1
Genes (26): NEDD4 GABRA6 CDK5 SLC9A1 PPP3CA IL18R1 WAS THOC2 BAX PIK3R3 NDUFS5 GUCY2C STK3 NDUFB2 ITGB7 NOS3 OR1E1 CRLF2 UQCRB ORC5 WNT5A NDUFV1 HCLS1 CLDN3 KIT PIK3R2

Column: 41598_2023_33059_MOESM4_ESM.xlsx-KEGG-geneset-Unnamed_126
Caption: contained the information of 186 KEGG pathways and the corresponding gene sets (Supplementary Table **S1**)  Supplementary Table S1
Genes (26): SOCS4 HDAC1 PIK3CA MAPK8IP1 AVPR2 MAP2K1 NDUFS2 PREX1 OR1E2 SNRPC ITGA6 DIAPH3 ENTPD4 CALML6 WNT6 FGFR4 CACNA1D TRIM32 POLR2J3 TNFSF4 CDK4 ITGAV IFNK NDUFB8 RGS3 ITPR1

Column: 41598_2023_33059_MOESM4_ESM.xlsx-KEGG-geneset-Unnamed_127
Caption: contained the information of 186 KEGG pathways and the corresponding gene sets (Supplementary Table **S1**)  Supplementary Table S1
Genes (27): HDAC2 NDUFA10 NDUFB4 ITGB1 PIK3CB GRIN2C CNTN2 PPIE GIT2 MOS COX6A2 OR1D4 CD40LG AMOTL1 PKM TNFRSF4 VAV1 NDUFS6 FZR1 FYN GABRA3 CTNNB1 SPRY2 RHOA FGFR2 PIK3CA NTRK3

Column: 41598_2023_33059_MOESM4_ESM.xlsx-KEGG-geneset-Unnamed_128
Caption: contained the information of 186 KEGG pathways and the corresponding gene sets (Supplementary Table **S1**)  Supplementary Table S1
Genes (26): AKT3 WASF1 CD40LG CXCR4 EPHA6 GABRA4 IL6ST CREB5 PPP2CB SRSF2 CX3CR1 PIK3CB CACNA1E DNM1 CLDN14 CCNH NDUFB9 NDUFS3 TRIP12 GUCY1A1 CD40 FZD3 OR1D5 RAP1A ITPR2 FAS

Column: 41598_2023_33059_MOESM4_ESM.xlsx-KEGG-geneset-Unnamed_129
Caption: contained the information of 186 KEGG pathways and the corresponding gene sets (Supplementary Table **S1**)  Supplementary Table S1
Genes (25): NDUFAB1 COX6A1 UBE2F VAV2 ITGB3 CLDN9 NTN3 GUK1 FGFR3 OR1A1 CCL3L3 KIT CCNB3 CXCR2 NDUFS5 CNTNAP1 MAPT NDUFB5 PPP2CA GRIN2D PIK3CD SNRPB AVPR1A SPRY1 SRSF1

Column: 41598_2023_33059_MOESM4_ESM.xlsx-KEGG-geneset-Unnamed_130
Caption: contained the information of 186 KEGG pathways and the corresponding gene sets (Supplementary Table **S1**)  Supplementary Table S1
Genes (22): PSEN2 GABRA1 SPP1 H2AC13 PPP2R2C RB1 CHRM5 NDUFS2 UQCRH SHC2 CD40 PIKFYVE RAP1B LDLRAP1 ANAPC13 IL7 GUCY2F GNG8 PDGFRB PARK7 PPP2R1A OR5F1

Column: 41598_2023_33059_MOESM4_ESM.xlsx-KEGG-geneset-Unnamed_131
Caption: contained the information of 186 KEGG pathways and the corresponding gene sets (Supplementary Table **S1**)  Supplementary Table S1
Genes (23): UQCRFS1 EDA PPP3CB ITGB4 GSK3B H3C13 ADK OR5AP2 CTNNA3 FASLG RET AVPR1B TBL1X CYC1 FBXO2 CXCR1 STAM2 COL1A1 GLG1 G6PC1 NDUFB4 CACNA1B CASP3

Column: 41598_2023_33059_MOESM4_ESM.xlsx-KEGG-geneset-Unnamed_132
Caption: contained the information of 186 KEGG pathways and the corresponding gene sets (Supplementary Table **S1**)  Supplementary Table S1
Genes (23): OR10H4 GPR37 CCR5 CXCL14 H2AC18 CCL28 HERC4 SREBF1 NDUFS3 PSEN1 FYN ITPA PPP2R1B ITGB5 GHR EPB41L2 GABRA2 PPP3CA UQCRC2 CDH15 COL1A2 FGFR3 NOS2

Column: 41598_2023_33059_MOESM4_ESM.xlsx-KEGG-geneset-Unnamed_133
Caption: contained the information of 186 KEGG pathways and the corresponding gene sets (Supplementary Table **S1**)  Supplementary Table S1
Genes (23): PRKCD NDUFB5 IRS1 IL1A NDUFA9 TLN2 IFNL3 PIAS2 UQCRC1 EPB41L1 CACNA1C DOCK1 ROCK2 CACNA1H PIK3CG CLDN14 SLC6A3 POLR1C OR8D1 H2AC17 PRKCZ HRH2 WWP2

Column: 41598_2023_33059_MOESM4_ESM.xlsx-KEGG-geneset-Unnamed_134
Caption: contained the information of 186 KEGG pathways and the corresponding gene sets (Supplementary Table **S1**)  Supplementary Table S1
Genes (23): EPB41 PIK3CG NKD1 UBE2C SIN3A PTGDR CACNA1G CYC1 FGFR1 VAV3 OR4C46 URAD NDUFA7 NLGN4X SNRPD1 PSD3 ITGB6 LRRK2 EDAR IFNL1 HCK NOS1 PDGFC

Column: 41598_2023_33059_MOESM4_ESM.xlsx-KEGG-geneset-Unnamed_135
Caption: contained the information of 186 KEGG pathways and the corresponding gene sets (Supplementary Table **S1**)  Supplementary Table S1
Genes (22): ASAP3 COX11 NDUFB3 OR4C6 CLDN9 IRS4 IL24 PIP5K1A NDUFA8 FGF14 CXCL8 H2AC4 PARD3 PIK3R1 POLE4 VCL MYLK2 FZD10 CACNA1I SOCS4 CDC26 GABBR1

Column: 41598_2023_33059_MOESM4_ESM.xlsx-KEGG-geneset-Unnamed_136
Caption: contained the information of 186 KEGG pathways and the corresponding gene sets (Supplementary Table **S1**)  Supplementary Table S1
Genes (19): COX15 ITGB7 ADRA1D PIK3R1 ATF4 HSPA6 CNTF RAC2 PIK3CA RRM1 FZD5 CACNA1F FGF17 CLCA2 NDUFB1 UQCR11 SHC3 SH2D1A HERC3

Column: 41598_2023_33059_MOESM4_ESM.xlsx-KEGG-geneset-Unnamed_137
Caption: contained the information of 186 KEGG pathways and the corresponding gene sets (Supplementary Table **S1**)  Supplementary Table S1
Genes (18): NDUFA6 OR4S2 NKD2 VEGFA CNTFR PIK3R2 ADRA1B BIRC6 TAB1 POLR3D PIK3CB DLG4 WASL FGF16 CACNA1S H2AC6 RAB5C PIP5K1B

Column: 41598_2023_33059_MOESM4_ESM.xlsx-KEGG-geneset-Unnamed_138
Caption: contained the information of 186 KEGG pathways and the corresponding gene sets (Supplementary Table **S1**)  Supplementary Table S1
Genes (17): ADCY4 ADRA1A VEGFC RRM2 CALML6 ITGAV RASGRP2 TCF7L1 FGF10 ERCC8 PIM1 DAB2 TBPL2 OR6B2 NDUFV3 FOS H2AC16

Column: 41598_2023_33059_MOESM4_ESM.xlsx-KEGG-geneset-Unnamed_139
Caption: contained the information of 186 KEGG pathways and the corresponding gene sets (Supplementary Table **S1**)  Supplementary Table S1
Genes (16): H2AC14 OR5D18 TNNC1 MID1 GHR IFNL2 TAOK2 TNFSF13B SMURF2 CUL2 RUVBL1 NDUFB2 ITGB8 MAP2K1 ITGB1 NT5C3A

Column: 41598_2023_33059_MOESM4_ESM.xlsx-KEGG-geneset-Unnamed_140
Caption: contained the information of 186 KEGG pathways and the corresponding gene sets (Supplementary Table **S1**)  Supplementary Table S1
Genes (16): FSHB ADCY4 PPARD VEGFB PIK3CD GRB2 PLCD4 H2BC1 RPS6KA6 HRAS ITGAX COX6B2 EP300 PDE8B PDGFC OR5L1

Column: 41598_2023_33059_MOESM4_ESM.xlsx-KEGG-geneset-Unnamed_141
Caption: contained the information of 186 KEGG pathways and the corresponding gene sets (Supplementary Table **S1**)  Supplementary Table S1
Genes (16): POLR3GL PPP3R2 P2RX2 PPP3CB LPAR3 OR5D14 CHMP3 VAV2 FGF11 VEGFA COX4I2 CCR3 PXN ITPR1 H2AC15 LIF

Column: 41598_2023_33059_MOESM4_ESM.xlsx-KEGG-geneset-Unnamed_142
Caption: contained the information of 186 KEGG pathways and the corresponding gene sets (Supplementary Table **S1**)  Supplementary Table S1
Genes (15): TP53 VEGFC CACNG8 NDUFA10 FGF12 CCR4 PAK5 GH1 GHRHR ITGB2 OR8U1 ITPKA NT5E VPS37A IL1B

Column: 41598_2023_33059_MOESM4_ESM.xlsx-KEGG-geneset-Unnamed_143
Caption: contained the information of 186 KEGG pathways and the corresponding gene sets (Supplementary Table **S1**)  Supplementary Table S1
Genes (15): PPP5C EGFR CXCR6 PPP3CA PTAFR CCND1 FGF20 NPR2 VEGFB NDUFAB1 GH2 SNCA OR6C6 WNT10A ADORA2A

Column: 41598_2023_33059_MOESM4_ESM.xlsx-KEGG-geneset-Unnamed_144
Caption: contained the information of 186 KEGG pathways and the corresponding gene sets (Supplementary Table **S1**)  Supplementary Table S1
Genes (15): CCR5 IL2RG PDGFA NPR1 NDUFA9 ITPKB PPP3CC OR4B1 FGF13 PPP2R5A MAPT CCR9 IFNW1 GHSR PFN4

Column: 41598_2023_33059_MOESM4_ESM.xlsx-KEGG-geneset-Unnamed_145
Caption: contained the information of 186 KEGG pathways and the corresponding gene sets (Supplementary Table **S1**)  Supplementary Table S1
Genes (15): VPS37B WNT4 NDUFB10 MLNR PDE10A NDUFA7 PRKCZ GNA12 BCL2 OR4X2 PPP2R5E CACNG6 EGFR LIFR NGFR

Column: 41598_2023_33059_MOESM4_ESM.xlsx-KEGG-geneset-Unnamed_146
Caption: contained the information of 186 KEGG pathways and the corresponding gene sets (Supplementary Table **S1**)  Supplementary Table S1
Genes (15): NDUFS8 PDGFB SMAD3 ENTPD6 PDGFC PPP2R5D CCR6 OR8D4 ADORA2B IL2RB NDUFA8 IL22RA2 LHB TSLP PPP3R1

Column: 41598_2023_33059_MOESM4_ESM.xlsx-KEGG-geneset-Unnamed_147
Caption: contained the information of 186 KEGG pathways and the corresponding gene sets (Supplementary Table **S1**)  Supplementary Table S1
Genes (15): FSHR PDGFRA NDUFC1 ITPR1 IL4 PDGFA CACNG7 PPP2R5C DNAH3 ENTPD2 CBLB ETS1 CCR7 OR4X1 VCL

Column: 41598_2023_33059_MOESM4_ESM.xlsx-KEGG-geneset-Unnamed_148
Caption: contained the information of 186 KEGG pathways and the corresponding gene sets (Supplementary Table **S1**)  Supplementary Table S1
Genes (15): ARHGAP5 LHCGR ACVRL1 PPP2R5B IL4R ENTPD5 SMAD4 ITPR2 GNAL GNA13 CCR8 NDUFC2 MAP2K4 CBL UQCR11

Column: 41598_2023_33059_MOESM4_ESM.xlsx-KEGG-geneset-Unnamed_149
Caption: contained the information of 186 KEGG pathways and the corresponding gene sets (Supplementary Table **S1**)  Supplementary Table S1
Genes (15): SMAD2 PDGFB ATF2 GRB2 OR6C65 NDUFS1 PSD HTR4 FZD2 CHRM1 BCAR1 NDUFA6 ENTPD3 SPRY3 GH1

Column: 41598_2023_33059_MOESM4_ESM.xlsx-KEGG-geneset-Unnamed_150
Caption: contained the information of 186 KEGG pathways and the corresponding gene sets (Supplementary Table **S1**)  Supplementary Table S1
Genes (15): NDUFV3 NUDT5 MAPK3 GH2 CHRM2 NEDD4 SPHK2 PAK1 RUNX1 SFRP5 PDGFRB CCL4L1 OR6C68 IL5 NDUFV2

Column: 41598_2023_33059_MOESM4_ESM.xlsx-KEGG-geneset-Unnamed_151
Caption: contained the information of 186 KEGG pathways and the corresponding gene sets (Supplementary Table **S1**)  Supplementary Table S1
Genes (14): CXCL16 HTR5A JMJD7-PLA2G4B SFRP4 OR8B4 ACVR2B VEGFD ENTPD1 IKBKG PIK3CG CYFIP1 EGF NDUFB6 ADORA3

Column: 41598_2023_33059_MOESM4_ESM.xlsx-KEGG-geneset-Unnamed_152
Caption: contained the information of 186 KEGG pathways and the corresponding gene sets (Supplementary Table **S1**)  Supplementary Table S1
Genes (14): PARD6G COX6B2 OR52E2 PDGFRA SOCS7 NDUFS4 HRAS RAC1 CRK MAP4K3 PFAS CHRM4 HTR6 GRIN3A

Column: 41598_2023_33059_MOESM4_ESM.xlsx-KEGG-geneset-Unnamed_153
Caption: contained the information of 186 KEGG pathways and the corresponding gene sets (Supplementary Table **S1**)  Supplementary Table S1
Genes (14): HRH1 HTR7 SOS1 SH3KBP1 NT5C1B IL5RA CRKL COX4I2 NDUFB7 OR52J3 ACVR2A WNT1 CHRM3 PLA2G6

Column: 41598_2023_33059_MOESM4_ESM.xlsx-KEGG-geneset-Unnamed_154
Caption: contained the information of 186 KEGG pathways and the corresponding gene sets (Supplementary Table **S1**)  Supplementary Table S1
Genes (13): ITGB8 NDUFV1 ACVR1B OR5D16 CCND2 PIK3R1 GPX1 MAPK1 HTR2A PLA2G2E GRIN3B APRT RUNX1T1

Column: 41598_2023_33059_MOESM4_ESM.xlsx-KEGG-geneset-Unnamed_155
Caption: contained the information of 186 KEGG pathways and the corresponding gene sets (Supplementary Table **S1**)  Supplementary Table S1
Genes (14): NDUFB8 WNT7A PLA2G10 IKBKG MAS1 TBP ARFGAP2 HTR2C RDX PRPS1L1 ACVR1 OR4K1 CDC42 IL6

Column: 41598_2023_33059_MOESM4_ESM.xlsx-KEGG-geneset-Unnamed_156
Caption: contained the information of 186 KEGG pathways and the corresponding gene sets (Supplementary Table **S1**)  Supplementary Table S1
Genes (14): RAB5B VEGFD HRAS HTR2B OR4D6 F2 AP2S1 NDUFS6 PPAT MAP4K4 PXN CBLB ACTN2 PIK3R2

Column: 41598_2023_33059_MOESM4_ESM.xlsx-KEGG-geneset-Unnamed_157
Caption: contained the information of 186 KEGG pathways and the corresponding gene sets (Supplementary Table **S1**)  Supplementary Table S1
Genes (13): P2RX6 TNFRSF13B AP2M1 GSK3B NDUFB9 RPS6KA5 WNT7B CCND3 RAB4A OR5A1 F2R CYFIP2 NME7

Column: 41598_2023_33059_MOESM4_ESM.xlsx-KEGG-geneset-Unnamed_158
Caption: contained the information of 186 KEGG pathways and the corresponding gene sets (Supplementary Table **S1**)  Supplementary Table S1
Genes (13): CCR1 NT5C SLC8A2 ACTN3 EHD4 IL25 BRAF CREB3L2 CBL GCGR OR5D13 NDUFS5 PAK5

Column: 41598_2023_33059_MOESM4_ESM.xlsx-KEGG-geneset-Unnamed_159
Caption: contained the information of 186 KEGG pathways and the corresponding gene sets (Supplementary Table **S1**)  Supplementary Table S1
Genes (13): TNFSF15 CRHR2 WNT8A NDUFS2 SOS2 ALLC OR5A2 AVPR1A IKBKB RAB5A GSK3A NDUFS8 PDGFA

Column: 41598_2023_33059_MOESM4_ESM.xlsx-KEGG-geneset-Unnamed_160
Caption: contained the information of 186 KEGG pathways and the corresponding gene sets (Supplementary Table **S1**)  Supplementary Table S1
Genes (12): POLR1H AP2S1 PLA2G4B PPP3CB OR2A4 PAK3 NDUFB10 XCL2 FGF22 P2RY10 AVPR1B EPO

Column: 41598_2023_33059_MOESM4_ESM.xlsx-KEGG-geneset-Unnamed_161
Caption: contained the information of 186 KEGG pathways and the corresponding gene sets (Supplementary Table **S1**)  Supplementary Table S1
Genes (12): WNT8B OR52K2 PRKCB NDUFC1 EHD2 ITK GLRA2 MAP3K11 NDUFB4 PDGFB HRH2 IL9R

Column: 41598_2023_33059_MOESM4_ESM.xlsx-KEGG-geneset-Unnamed_162
Caption: contained the information of 186 KEGG pathways and the corresponding gene sets (Supplementary Table **S1**)  Supplementary Table S1
Genes (12): ADRA1D IL2RA WNT2 OXTR CCL1 CXCL1 OR4D11 CACNA2D2 PDGFRA NDUFC2 NDUFS3 RAF1

Column: 41598_2023_33059_MOESM4_ESM.xlsx-KEGG-geneset-Unnamed_163
Caption: contained the information of 186 KEGG pathways and the corresponding gene sets (Supplementary Table **S1**)  Supplementary Table S1
Genes (12): GLRA1 PRKCA TNF TMSB4X CTNNA2 OR52M1 PPP3CA EHD3 ADRA1B CXCL13 IL1A NDUFV2

Column: 41598_2023_33059_MOESM4_ESM.xlsx-KEGG-geneset-Unnamed_164
Caption: contained the information of 186 KEGG pathways and the corresponding gene sets (Supplementary Table **S1**)  Supplementary Table S1
Genes (12): CXCR5 ADRA1A SHC1 APP PLA2G2F GNG12 BCAR1 AP2M1 NDUFS1 GLP1R OR2A5 FGF23

Column: 41598_2023_33059_MOESM4_ESM.xlsx-KEGG-geneset-Unnamed_165
Caption: contained the information of 186 KEGG pathways and the corresponding gene sets (Supplementary Table **S1**)  Supplementary Table S1
Genes (12): GRPR SNF8 PAK2 GLP2R ROCK2 NDUFB5 IFNA5 WNT3 PAK1 OR8K5 NDUFS4 DAXX

Column: 41598_2023_33059_MOESM4_ESM.xlsx-KEGG-geneset-Unnamed_166
Caption: contained the information of 186 KEGG pathways and the corresponding gene sets (Supplementary Table **S1**)  Supplementary Table S1
Genes (12): AKT3 SRC OR6B3 CDK5 IFNA4 NDUFB6 CRHR1 RASSF5 CD38 CRK RAP1A MYL9

Column: 41598_2023_33059_MOESM4_ESM.xlsx-KEGG-geneset-Unnamed_167
Caption: contained the information of 186 KEGG pathways and the corresponding gene sets (Supplementary Table **S1**)  Supplementary Table S1
Genes (12): PIK3R3 PPP3CB VPS4B NDUFV1 OR51A7 RHOA GPR50 EZR WNT5A GADD45G IFNA2 FAS

Column: 41598_2023_33059_MOESM4_ESM.xlsx-KEGG-geneset-Unnamed_168
Caption: contained the information of 186 KEGG pathways and the corresponding gene sets (Supplementary Table **S1**)  Supplementary Table S1
Genes (12): NDUFB7 P2RX4 PTAFR PRKCG FGF20 OR51T1 WNT6 RAP1B CYC1 TNFRSF6B STAM2 CRKL

Column: 41598_2023_33059_MOESM4_ESM.xlsx-KEGG-geneset-Unnamed_169
Caption: contained the information of 186 KEGG pathways and the corresponding gene sets (Supplementary Table **S1**)  Supplementary Table S1
Genes (11): P2RX5 PPP3CA CHMP2A OR51A4 RELB TIAM2 NDUFS6 CDC42 CTNNB1 IFNA1 MYL11

Column: 41598_2023_33059_MOESM4_ESM.xlsx-KEGG-geneset-Unnamed_170
Caption: contained the information of 186 KEGG pathways and the corresponding gene sets (Supplementary Table **S1**)  Supplementary Table S1
Genes (12): NDUFB8 ERBB2 CACNA1H CALML6 P2RX1 CXCR2 OR51A2 MAPKAPK5 ACTN2 GIT1 PF4 CCNA1
